Gene lists read by software from the paper's tables and supplementary files (Rummagene). Names were converted to human gene symbols, whatever the organism studied; row order is not kept.

Genes (17): TCF7L2 WDR20 BAG3 SYBU CD8A AGO2 CD248 CD8B MBNL1 TNFRSF8 CD19 KLHL25 CPSF3 FOXP3 APLP2 KIR2DL4 PRKN
Column: 13148_2021_Article_1196.nxml--Gene_name
Caption: The methylation levels of the **2**  Characteristics of selected ISUS as proxies and their participation in the diagnostic modelsLOC100129637GOLSYNCD19PARK2TCF7L2BAG3IntergenicKLHL25CD8BCD8ACD248MBNL1CPSF3WDR20KIR2DL4APLP2EIF2C2FOXP3TNFRSF8

Paper: PMC8596937
